Paper: PMC9378837
Source: Rummagene, which extracts columns of genes from supplementary tables. Genes are given as human symbols even where the study used another organism, and not in the table's order.

Column: Table_3.xlsx-ESR1_upstream_regulators-2000-2021_QIAGEN_All_rights_reserved
Caption: Click here for additional data file
Genes (234): TAF1C, KDM4B, HIF1A, NFIB, FAT1, CACNA1C, ETF1, CREBBP, MRAS, ITGB1, SDCBP, WWC1, PAX4, RC3H1, AIP, PPM1B, LRP2, SLCO1C1, DIO3, POR, FOXC2, PGK1, IL5, FASN, CAT, BDNF, EFEMP1, TAF4, DMP1, LCN2, AKT2, SGCB, ZEB1, CTNND1, OSM, RAB7A, UCP2, IL22RA1, PTGS2, AGRN, MKNK1, FKBP5, ESR1, NEUROG1, CUL7, HOXA7, RETN, NCOR2, ID4, CGA, SAT1, ARNT, PGR, TIAM2, DNAJC5, CAPN1, TGFB1, DLG4, MED16, PRKCA, SOX5, FOXA1, NFATC2, UBA1, DIO1, LRRC8C, SGCG, MMP3, CLASP2, NAA10, PRKAG3, APBA1, SFTPA1, LAMC1, FOLR1, TNF, GFAP, ERG, MYLIP, MYC, WDR5, NSD3, TIGIT, RASSF1, PTPRE, POSTN, QKI, APAF1, REST, TP53, KLF15, SERPINH1, CAV2, NFYB, STEAP3, RXRG, GLIPR2, DRP2, CD5, TREM1, IFNG, LIPG, RPS4Y1, INHBA, BMP6, AGT, DNAJB6, OVOL1, ARHGAP5, IL1B, RUNX3, UCP1, RGS2, CCN5, CLCA1, LAX1, FZD8, NCOA6, MYOCD, SOX9, VEGFA, GPAT3, LPL, PLA2G10, USP4, REL, RLIM, VAV3, RRAD, MEDAG, RARA, SRD5A2, DAG1, SSPN, PROKR1, PRRX1, INSIG1, NR4A1, CDK5, HOXA4, CLCA2, TIMP3, PRL, LOXL2, MAPK1, OTUB1, PYY, KLF11, SAMSN1, EMP2, RXFP2, APPL1, LRRC32, FOXM1, NTRK2, NPC1, HSF4, PARP2, ZNF148, QRFP, EP300, ANKRD17, FGF2, INHA, NR1H2, EEF2K, DDIT3, RAB3B, STAT1, KRAS, LEP, ESRRA, F2RL1, PDK1, TREM2, SRGN, BICC1, IGF2, PKD1, ESRRG, NRG1, BRD2, HGF, GLUD1, HIC1, HNRNPAB, MTUS1, SELENOS, MRPS18B, SPRED2, RARG, MUC4, CLDN1, NR5A1, DAB2IP, ANTXR2, MAFB, ADIPOQ, ONECUT1, SNCA, RNF187, ZFP36L2, ESR2, ZDHHC2, SLC30A7, EPAS1, EGF, KDM5B, NFATC1, HOXA1, HOXA9, FOS, SOCS6, PTPN23, CHD5, SLC30A3, GPI, IL17A, SOCS2, PTBP3, IL23R, YWHAG, GLI1, IL4, FABP5, PPID, CRK, CNGA2, NPY, FMR1, NR1D2, PLN, PPARG, RAB11FIP1

Column: Table_3.xlsx-Intersec_upstream_regulators-2000-2021_QIAGEN_All_rights_reserved
Caption: Click here for additional data file
Genes (240): MYLIP, GPAT3, AGRN, LOXL2, IL5, AKT2, PRKCA, CTNNB1, DIO3, ESR2, FASN, DNAJB6, QRFP, TNF, TP53, PTPRE, POR, PTBP3, TAF1C, STEAP3, ZNF148, EEF2K, KDM5B, JUN, CACNA1C, FOXC2, FOLR1, CAT, STAT1, LEP, HIC1, KLF15, ZEB1, MRPS18B, UBA1, THY1, IL1B, SOX9, DAB2IP, TIMP3, KRAS, EFEMP1, NRG1, FOXM1, RLIM, ONECUT1, REL, GIP, PLA2G10, PHB2, LAMC1, MAPK1, SOCS6, KDM4B, LRRC8C, RAB7A, MMP3, F2RL1, SSPN, SP1, DAG1, SERPINH1, RGS2, PLN, PPID, EGFR, TREM2, CDK5, CREBBP, HOXA9, WDR5, AGT, NFATC2, RPS4Y1, INSR, GLI1, EPAS1, LRRC32, CLCA2, FAT1, LRP2, IL23R, FMR1, MED16, MAFB, SOX5, VAV3, FZD8, PROKR1, PPM1B, DIO1, HGF, IFNG, TIAM2, FOXA1, PAX4, CRK, SPRED2, PPARG, INSIG1, USP4, SPARC, CLDN1, SNCA, FKBP5, TIGIT, MTUS1, ADIPOQ, LCN2, OTUB1, SAMSN1, NAA10, PTP4A1, GH1, INHBA, PARP2, CHD5, UCP2, ERG, SAT1, OSM, LIPG, OVOL1, DLG4, RXFP2, SRD5A2, SFTPA1, NSD3, FABP5, CGA, SRGN, NFIB, GPI, YWHAG, TNFAIP2, RASSF1, ZDHHC2, DDIT3, RETN, ANTXR2, ID4, WWC1, TREM1, IL17A, SGCB, HOXA7, SLCO1C1, NR1D2, SGCG, EMP2, INHA, NPC1, RNF187, AIP, NR1H2, DMP1, SSTR2, NPY, TGFB1, CAPN1, ARHGAP5, GLIPR2, NR4A1, KLF11, FGF2, APAF1, PNPLA1, PGR, HOXA1, SDCBP, SMAD3, GLUD1, ANKRD17, BMP6, SOCS2, RAB11FIP1, RARA, NCOA6, APBA1, NFATC1, MEDAG, IL4, PDK1, RXRG, SLC30A7, PTGS2, MUC4, CLCA1, DRP2, CCN5, PTPN23, CD5, IGF2, POSTN, ESRRA, IL22RA1, APOE, DGAT1, QKI, PRL, ITGB1, CTNND1, HSF4, UCP1, NFYB, CNGA2, MYC, MYOCD, HIF1A, YAP1, HOXA4, FOS, PYY, MYF6, MRAS, RC3H1, LPL, GFAP, BICC1, CUL7, RRAD, NCOR2, SELENOS, LAX1, ETF1, NR5A1, HNRNPAB, SRC, ESR1, MET, ESRRG, RUNX3, HRAS, ARNT, CAV2, EP300, PRRX1, PGK1, RARG, TAF4

Column: Table_3.xlsx-ESR2_upstream_regulators-2000-2021_QIAGEN_All_rights_reserved
Caption: Click here for additional data file
Genes (510): ARRB1, MYOD1, RASSF1, DMTN, IL9R, CLCA1, TWIST1, NTRK2, ALDH1A1, DLL1, F2, NOX3, AHR, PPP1R3A, RAB7A, IL33, NOTCH3, SGTA, ERBB4, RAB27B, TEAD3, RPS6KA1, TMPRSS4, IKZF1, MAP3K10, HIC1, TP53, WWC1, LGALS1, IGF1, RLIM, CYTL1, SIRT1, S100A9, ROR1, EGR3, EDN3, HTT, ETS1, BSG, PTPRG, PRKAA2, HOXA10, ITGA2, UHMK1, JAG2, NR2F2, FOXN3, RCE1, WNT1, CSF1, NRF1, RPS6KB1, FHL1, ITGB5, PRDM5, OSM, MAPKAPK2, CDX2, PRNP, COLQ, SEMA6A, MSTN, PRKAA1, PPP1R14B, CACNB2, TSC2, RGS2, TRIB2, LEP, FOXO3, MTA3, TEAD4, DNMT3B, PTBP3, ERG, MAPKAPK3, JUNB, DRD2, YAP1, CD5, PTGS2, PAK2, KRAS, IRS1, SGCG, DVL3, MEF2C, GSK3A, BCL11B, ARHGAP35, PLAUR, LMO2, WNT3A, NR2F1, PTPN23, EEF2K, COL18A1, KDM1A, HOXB4, IL2, PROX1, NCOA6, EGR2, WDR5, BMP6, PCGF2, AGT, SPARC, PRR13, COL5A1, CTF1, SP3, KLF2, CLCA2, PSMB11, TIAM2, KIT, METTL14, CALCA, SPR, NFYA, UBA1, INHA, FOXM1, IL23R, ITGB8, INHBC, VEGFA, MALT1, DVL2, TNFRSF8, PRG2, NOTCH1, ARHGDIG, TGFB1, ANK2, KLHL9, GSK3B, IL1B, PPARG, APP, IRS2, ETF1, SERPINF1, PKD1, HAND1, HSF1, APBA1, PTCH1, ISL1, GAL3ST1, TNFAIP6, AKAP10, MYZAP, CYSLTR2, KLF1, PTPRM, PLK1, RET, PCSK1, MET, SOX3, FAT1, DRP2, CSF2, GRB10, NOSTRIN, ESR2, INSR, CCND1, LAMA4, CAMKK1, TGFB2, ARNT, PSEN1, PTK2, IGFBP1, ADAMTS3, LIPG, ITGAL, PPP1CA, SPRY1, FGFR1, FOSL1, ERBB2, FOXC2, JARID2, VCAN, COMMD5, SKI, PPARGC1A, LPL, RAC2, SERPINH1, E2F1, CAT, NR3C2, CREB1, SMARCA4, ETV5, FUT9, THY1, SSPN, CGA, LAMB1, DCN, TIGIT, TNFSF11, NR4A1, ADGRG1, NFIB, PIBF1, SOX5, DBX1, JAK1, REL, ANXA7, RRM1, APLN, LIF, HSF4, TCF7L2, NCOR2, SOX1, NEUROG3, EP300, NOTCH4, ZEB1, UBE2M, HMOX1, NPY, SOX2, KLF4, HRAS, CAV2, RUNX1, PAM, NELFE, STAT3, RBPJ, GMNN, KRT19, IL1A, SNCA, GTF2I, NR4A2, STAT6, LMTK3, ID2, PTH, HDAC2, FGF10, TLR4, IL25, MED1, ICMT, CTNND1, MGP, MYB, NBEAL2, STEAP3, KDM5B, APC, PLCG1, KDM3B, CD22, CNGA2, BMP7, ITGB3, NDST1, OGA, F2RL1, TP63, KDM3A, F7, LEF1, IGF2, RPS4Y1, SOD1, FOS, SERPINE1, CITED1, IBSP, ZBTB17, FUBP3, CUX2, FOXF1, SFTPA1, RUNX1T1, SPP1, DICER1, GPI, EPAS1, DSCAM, GPER1, GDF2, CSF3, RAF1, FGFR2, WT1, BEX2, HOXA7, MZF1, IL10RA, PIAS4, CTDNEP1, NRG1, CTNNB1, NOX4, CSGALNACT1, ATN1, KNG1, EHF, IL6, CRK, MAPK14, LGALS3, TIPIN, IL17A, CXCL12, NR5A1, SMAD7, ME1, CACNA1C, DGCR8, DGAT1, RBL1, TGFB3, PLSCR1, DMD, INSC, ADAM12, MKNK1, KLF6, ESR1, TRH, MEX3C, PGR, FABP5, GLI2, TP73, IL4, CNR1, FAM13A, CTSG, KLHL13, CUL7, GDF9, TSSK3, IL5, NLRP3, SRF, EGFR, MAPT, FGFR4, BRD2, RELA, CDK5, TERT, BTG3, RXFP2, LDB1, ARHGAP31, DLL4, SMAD2, CYP4F2, KLF11, LMNB1, SMAD4, GATA3, SMAD3, SH3BP2, TMPRSS2, ANLN, SEMA3A, GLI1, NANOG, SETD2, AGRN, YY1, TAF4, TREM1, COMMD9, JUN, IHH, IGFALS, MAPK1, GLI3, EPHX2, DUSP6, POMC, FASN, SOCS2, HHEX, EDN1, PLN, TNFRSF13C, ZNF366, STS, PTPRE, PLPP3, TERF2IP, HIF1A, POU4F1, POSTN, INTU, MYF6, BDNF, CNTF, FAS, FGF1, BACH2, QKI, IPMK, PTEN, CD1D, NFKBIA, TIMP3, KIF21A, IL11, RAPGEF4, GATA1, CDO1, MSGN1, NEUROG1, MYOCD, TNF, HMGA1, SERPINE2, RUNX3, BMP10, PDX1, MTOR, KDM4B, SMO, EXT2, ANGPT2, FGF2, LCN2, FERMT2, TPH2, CACNB3, S100A8, RGS4, IFNG, TWIST2, PLAU, MAPK11, MYOF, POFUT1, GRB14, ZNF202, SP1, ENG, CCN5, IGF1R, HGF, CCNC, PIK3CA, GJA1, MYC, LYN, HEY2, NSD3, TEAD1, HLX, HEXIM1, DHTKD1, PDCL3, IL2RB, NR1H2, CREBBP, MAFB, IL9, RIN3, NTHL1, RPS6KA4, DSCAML1, SOX9, FBXW8, MMP14, AR, DYSF, MMP8, MGAT3, TREM2, EWSR1, DACT1, HSPB1, TBXT, HOXA9, ITGB1, ADAM15, TEAD2, EGF, PPP3R1, LRP5, INHBE, PTS, MRTFB, DSG2, EMP2, SOCS7, MAPK3, DNMT1, DAG1, KL, EVC, PNPLA2

Column: Table_3.xlsx-Venn_Diagram_Upstream_regulat-180_elements_included_exclusively_in_ESR1_Upstream
Caption: Click here for additional data file
Genes (112): GIP, FOXA1, RARA, PPID, AIP, LRP2, DNAJB6, NFYB, SAMSN1, GPAT3, OTUB1, RRAD, PHB2, RXRG, DAB2IP, ANKRD17, USP4, PAX4, PRKCA, NR1D2, TNFAIP2, ESRRA, ZDHHC2, HOXA1, STAT1, PTP4A1, FOLR1, INSIG1, ANTXR2, PNPLA1, HNRNPAB, SPRED2, PGK1, DIO1, CAPN1, CLDN1, MYLIP, INHBA, GH1, ARHGAP5, FMR1, MUC4, UCP2, PDK1, AKT2, SSTR2, SLC30A7, SOCS6, HOXA4, KLF15, SAT1, NFATC1, RARG, APAF1, LRRC32, FKBP5, OVOL1, NAA10, SLCO1C1, CHD5, MEDAG, SRC, RNF187, UCP1, PROKR1, RC3H1, ONECUT1, DIO3, PARP2, PLA2G10, IL22RA1, DMP1, SRGN, ID4, POR, TAF1C, SELENOS, DLG4, BICC1, PRRX1, NFATC2, GLUD1, APOE, PYY, MRAS, LAMC1, RAB11FIP1, LAX1, ESRRG, GFAP, FZD8, VAV3, SGCB, PPM1B, MMP3, RETN, ZNF148, LOXL2, ADIPOQ, DDIT3, MTUS1, SDCBP, QRFP, MED16, YWHAG, LRRC8C, SRD5A2, MRPS18B, PRL, EFEMP1, NPC1, GLIPR2

Column: Table_3.xlsx-Venn_Diagram_Upstream_regulat-204_common_elements_in_ESR1_Upstream_and_ESR2_Upstream
Caption: Click here for additional data file
Genes (128): POSTN, REL, INSR, SMAD3, HSF4, NR5A1, RASSF1, NR4A1, NR1H2, KDM5B, JUN, RAB7A, MYF6, UBA1, WDR5, CAV2, SPARC, HOXA7, RGS2, RPS4Y1, QKI, IL17A, EGFR, MET, PTPRE, IL4, HGF, CDK5, PTBP3, SFTPA1, FAT1, IL5, TREM1, FOXM1, IL1B, INHA, DAG1, NRG1, SSPN, TIMP3, SOCS2, HRAS, FGF2, FOS, STEAP3, SERPINH1, HIC1, TNF, CTNND1, FASN, CAT, GPI, PTGS2, CACNA1C, ERG, NSD3, PTPN23, LPL, LIPG, MAPK1, IL23R, HIF1A, ZEB1, LCN2, ETF1, TGFB1, F2RL1, BMP6, MYOCD, KLF11, CLCA2, RXFP2, TREM2, ITGB1, NCOA6, RLIM, NPY, CLCA1, IGF2, CREBBP, OSM, SNCA, AGT, FABP5, KDM4B, WWC1, CUL7, PGR, TAF4, CD5, GLI1, LEP, CCN5, EPAS1, MYC, SOX9, RUNX3, SOX5, YAP1, KRAS, NCOR2, IFNG, ESR1, FOXC2, ESR2, PPARG, TP53, APBA1, TIAM2, THY1, AGRN, HOXA9, PLN, CGA, CNGA2, CRK, DRP2, EMP2, EEF2K, TIGIT, MAFB, SGCG, DGAT1, EP300, CTNNB1, SP1, ARNT, NFIB

Column: Table_3.xlsx-Venn_Diagram_Upstream_regulat-574_elements_included_exclusively_in_ESR2_Upstream
Caption: Click here for additional data file
Genes (383): KLF1, TCF7L2, INHBC, EWSR1, CSGALNACT1, APLN, COL5A1, HLX, FAS, SMARCA4, DCN, ROR1, IPMK, SH3BP2, NOTCH3, HTT, DNMT3B, IL6, LMTK3, PIK3CA, SOD1, EXT2, ITGB3, KDM3A, DVL3, DLL4, GPER1, TLR4, COL18A1, CUX2, NOX4, FGFR1, CYSLTR2, RAB27B, TWIST1, EHF, DGCR8, PPARGC1A, BMP10, TNFSF11, RET, TGFB2, HDAC2, POMC, ATN1, DHTKD1, PKD1, KLHL13, SP3, JAK1, F2, MALT1, FOXN3, TNFRSF13C, MMP14, SMAD7, MKNK1, CCND1, CALCA, ITGB8, HMGA1, PSEN1, CCNC, MAPT, IGFBP1, NEUROG1, RUNX1T1, TEAD1, PCGF2, IKZF1, ARRB1, KRT19, SERPINE2, FHL1, APC, MEF2C, BMP7, PRG2, RCE1, VEGFA, SETD2, FERMT2, PROX1, SOCS7, GAL3ST1, ISL1, IL25, PTK2, TSSK3, YY1, CDX2, HMOX1, MRTFB, MGP, BTG3, PIAS4, SPR, PTH, TWIST2, PTPRG, DYSF, DNMT1, ARHGAP31, ME1, CACNB2, GRB14, HEY2, TNFAIP6, ARHGDIG, TPH2, FOXO3, FGF10, FOXF1, ZBTB17, PAM, DACT1, MMP8, ID2, PCSK1, CYTL1, VCAN, NR2F1, LAMA4, TEAD3, LIF, INTU, SOX1, PLAUR, MEX3C, ETV5, KLF2, LDB1, LMO2, ADAM12, RBL1, KIT, COLQ, TMPRSS2, PRKAA2, MZF1, TP63, IL2RB, KLF6, GLI3, IGF1, PAK2, CTSG, BACH2, NBEAL2, BEX2, GDF9, ALDH1A1, IRS2, ICMT, IBSP, ITGA2, NR3C2, PTS, WT1, TRH, KLHL9, CXCL12, BDNF, CTF1, SGTA, MAP3K10, IHH, SKI, DICER1, ADAMTS3, FUT9, PRDM5, TBXT, TIPIN, IGF1R, KLF4, DLL1, EDN3, DBX1, CSF1, TERT, NTRK2, DVL2, GMNN, ANGPT2, ANLN, INHBE, POU4F1, COMMD9, ERBB4, MAPK11, MAPKAPK3, ANK2, F7, LRP5, IGFALS, IL11, PDX1, CD22, JUNB, MYOF, RIN3, RBPJ, SERPINE1, SMO, HHEX, CSF3, STS, LEF1, DSCAML1, MAPKAPK2, MGAT3, IL9, FGFR4, MYOD1, PTCH1, HOXA10, NEUROG3, WNT3A, PTEN, RELA, EGFR, LMNB1, ETS1, FUBP3, TMPRSS4, LGALS3, ERBB2, STAT6, METTL14, RAC2, CNTF, FBXW8, ITGB5, GLI2, RPS6KB1, S100A8, TEAD2, RUNX1, FAM13A, OGA, DMD, UHMK1, NELFE, NFYA, NOSTRIN, IL10RA, EGF, TSC2, MSGN1, KNG1, ARHGAP35, IL2, TEAD4, PTPRM, SRF, RAF1, APP, SMAD4, BSG, ADAM15, MTOR, EVC, WNT1, ANXA7, MYZAP, MYB, IL33, IRS1, POFUT1, KL, MAPK14, CITED1, CTDNEP1, COMMD5, HSPB1, NOTCH1, LAMB1, RGS4, GRB10, TGFB3, INSC, PPP1R3A, SMAD2, GTF2I, DSG2, CREB1, NOX3, PIBF1, RRM1, DUSP6, SEMA3A, HSF1, PPP3R1, RAPGEF4, KIF21A, GSK3B, BRD2, GDF2, LGALS1, PPP1R14B, MSTN, PLPP3, CSF2, PLAU, ENG, DSCAM, PPP1CA, PLK1, MAPK3, PSMB11, NFKBIA, SOX3, KDM3B, SPRY1, IL9R, DRD2, NR4A2, LYN, NANOG, PLSCR1, S100A9, CAMKK1, AKAP10, RPS6KA4, FOSL1, TERF2IP, DMTN, ITGAL, PLCG1, PRNP, ZNF366, HEXIM1, NR2F2, NLRP3, PRKAA1, FGF1, CYP4F2, SIRT1, CNR1, JAG2, SERPINF1, MED1, EGR2, GATA3, ADGRG1, AR, GATA1, GSK3A, CACNB3, HAND1, NTHL1, PRR13, CD1D, TP73, SOX2, SPP1, SEMA6A, FGFR2, ZNF202, EDN1, RPS6KA1, JARID2, IL1A, BCL11B, NRF1, TNFRSF8, GJA1, NOTCH4, UBE2M, HOXB4, TRIB2, EGR3, STAT3, NDST1, AHR, PDCL3, PNPLA2, KDM1A, E2F1, CDO1, EPHX2, MTA3
